Gene lists read by software from the paper's tables and supplementary files (Rummagene). Names were converted to human gene symbols, whatever the organism studied; row order is not kept.

Genes (9): LYPLAL1, CPEB4, HOXC13, RSPO3, ADAMTS9, LY86, GRB14, VEGFA, NFE2L3
Column: nutd20129a.nxml--Regional_gene_s
Caption: LYPLAL1 with waist circumference in women (Table 2), TFAP2B, MSRA28 and NRXN3(ref.29) with WHR (**Table 3**)  Variants and loci suggested to associate with WHR in GWASLYPLAL1RSPO3VEGFATBX15, WARS2NFE2L3GRB14DNM3, PIGCITPR2, SSPNLY86HOXC13ADAMTS9ZNRF3, KREMEN1NISCH, STAB1CPEB4

Paper: PMC3408643
